Paper: PMC8829513
Gene lists read by software from the paper's tables and supplementary files (Rummagene). Names were converted to human gene symbols, whatever the organism studied; row order is not kept.

Column: Data_Sheet_1.XLSX-Figure_2-Figure_2A_mouse_mucosal_chemokines
Caption: Click here for additional data file
Genes (22): CCL1, CCL11, CCL17, CCL19, CCL2, CCL20, CCL21, CCL22, CCL24, CCL25, CCL27, CCL3, CCL5, CX3CL1, CXCL1, CXCL11, CXCL13, CXCL16, CXCL2, CXCL5, CXCL9, PF4
